Paper: PMC13753672 (part 2 of 61)
Source: Rummagene, which extracts columns of genes from supplementary tables. Genes are given as human symbols even where the study used another organism, and not in the table's order.

Column: PTR-40-6154-s001.xlsx-Sheet1-Unnamed_3
Genes (2206): DIAPH3, ONECUT2, PRRG1, IL13RA1, GCNT4, HSP90B1, ERCC6, CCDC148, PHC3, YOD1, FAM13B, USF3, STEEP1, CCN4, GAB3, EBF3, NABP1, KPNA3, GOLGA4, EDEM3, RASGRP3, LRCH2, PLXNA2, DMXL2, EPM2AIP1, PLEKHH2, SIRT1, PLCXD2, RSRP1, MTRF1L, RESF1, ASAH2, DZANK1, PRXL2C, COL8A1, CFAP97, HCCS, UPRT, RTP4, MBTD1, WNK1, PHIP, RAP2C, CLCN3, AHR, BPTF, HAUS2, CAST, CD2AP, KBTBD3, HOXD4, ARFIP1, ZFX, TUBGCP5, FUNDC1, NOVA2, ATXN7L1, LRP2BP, CRBN, TBC1D23, HELLS, SOCS4, SPIN4, KDM3A, TRIP12, DQX1, CDC50A, TRIM21, CCDC169, BPNT2, DGKH, TRIM6, WASL, RSRC2, SLC25A46, WDR38, ABCE1, ACTR6, NIPBL, RAB11FIP2, CALML4, ANKRD1, RNFT1, DNTTIP2, BCAP29, CNOT6L, IREB2, FAM120C, ZPBP, PEAK1, DDR2, SPON2, UGCG, SLF2, CCL25, PHF14, TEAD1, USP34, ACER3, VPS13B, MIPOL1, HOOK3, SLC18A2, TAF9, SLC12A2, SDC2, TLR4, TAF9B, NEK10, ZKSCAN3, HACD4, TRPV2, DSEL, SNAPC1, SNAPC3, CWC22, IRGM, ZFHX4, FBXW7, DUSP15, MYO5A, SDHAF3, NR1D1, GEM, TIGD2, AP3M1, NDRG1, NUCLEOLIN, SLC35A5, SKIL, LRRC39, ATF2, DEPDC1, AP1S3, TRPM6, RGS9BP, ANKRD12, IDI1, HMGN3, EPB41L5, MSRB3, NPAS3, MANEA, RNPC3, ATP11C, HMGCS1, CYRIB, DBT, DTNA, RUNX1T1, DNAL1, CCDC25, RBMX, BNC2, IFT74, GPR137C, KMT2C, ZC3H7A, CAMK2D, FSBP, CABYR, MOB1B, TASOR2, DDX10, IL15RA, TSGA10, NEXN, RNF6, ASAH1, CCDC191, PLCB1, KRIT1, ZC3H12B, SEPTIN10, CCNL2, RAP1A, SMARCA5, CEP97, LDLRAD4, CSDC2, DPEP2, RNASE4, MIER1, NFIB, ANKRD49, N4BP2, FOXN2, KANTR, RBM41, FAT4, SYNM, PRKAA1, ARHGAP21, KLF6, BBS4, ADAMTS16, USP53, HERC4, AKT3, PDE5A, PRRX1, RANBP6, CLDN2, VAMP4, MAGI3, ALG11, PDZD7, COL27A1, HTATIP2, GLP2R, HMMR, KBTBD7, MCTS1, ZFR, TEX9, DTX3L, PAPOLA, VCAM1, RNF128, TAB3, BCL11B, FAR2, CDC42BPA, GRPR, PHKB, IFT81, AMMECR1, HSF2, ACADM, ATL3, ASCC3, PTPN4, SENP6, BCLAF1, ATP6AP2, DOC2A, YPEL5, UBE2Q2, CDON, PDE4D, TENT2, NKTR, PEG3, NR2F6, MAP3K2, AGER, RND3, RB1CC1, CHMP4C, CERS4, RAPGEF6, CELF2, IQCB1, DMPK, PLA2G3, DHRS9, IGF1, CREB1, DDIAS, PKN2, U2SURP, SLC30A7, THEM4, PPIL4, ARB2A, ELL2, NCOA7, OAZ3, PDE4B, SYCP1, SNX32, XK, ISG15, SNAI2, CAGE1, RPS6KA5, CEP135, MORC3, PCDHB14, GABRE, PYROXD1, DLD, RAB18, SLC25A36, LIN7C, CELF3, PRKDC, CACNB2, FUBP1, FAM107A, HOXA3, TRIM43, FZD5, OSR2, SNX2, KLHL9, ZBP1, PTEN, PHF6, RAB3IL1, MIMS1, RALGPS1, COQ10B, MRPL1, VPS35, AGTPBP1, CAPS2, ADRA2A, STAT1, TBX6, TPP2, UPF3B, GGH, GABPA, KIF5A, CD33, LYPLA1, FAM204A, PIPOX, TNKS, GPCPD1, PLAG1, PHF3, IFT25, CUL3, FBXL3, PTAR1, MT-ATP8, ATR, USP15, RABEP1, KIFC2, TMEM44, PDS5B, BACH1, PTBP3, LCORL, DOCK7, PLXNA4, NREP, DNAJC2, DCLK1, PPID, DSE, IK, INTS8, CCNE2, NUSAP1, ZDHHC17, MTRF1, IRF7, CNRIP1, PARP9, RASAL2, ISLR, FBXW10, SLFN5, KIZ, CNTD1, SRSF5, PCDHB15, TTC39B, HYAL1, MT-ND1, CKAP5, TRPS1, PCDHGB1, RFX7, MGA, CXCL10, FEM1C, FAM133B, PRP4K, KLF7, PPARGC1A, TTC14, KIF5C, MMUT, ZBTB20, TET2, GCC2, VPS37A, DAAM1, SEMA6A, STK3, BET1, OTUD4, MOSPD1, MZT1, RBM48, AGT, SLC25A27, MYSM1, CTBS, FAM199X, NHS, DCN, FLT3LG, MNS1, NFIA, FNBP4, RMI1, HYKK, PRPF39, FNIP1, CDK3, MAF, RRM2B, POLQ, FAM227A, IZUMO4, C1GALT1, CCDC39, OSGEPL1, SRSF11, MTM1, ACSL4, ADAMTS12, ARHGEF6, FAM20A, RFC1, CBLB, CDADC1, GPRASP3, ATG10, IL1RAP, TCEANC, RSPH10B, CAV1, C1GALT1C1, GLT8D2, WNT2B, CIBAR1, TPR, ANKRD44, COL3A1, CHUK, MYBL1, MEF2A, ICE2, ZAN, NR3C1, SLF1, NKAP, PTCH2, IKZF5, RNF2, SWT1, OSTM1, RBM4B, KPNA4, SYAP1, AP3S1, PTGER1, TMEM191C, ZDHHC20, PCDHB16, ZC2HC1A, RABGAP1L, RPGRIP1L, IFI44, GRAMD1C, SCAI, MYOM1, CFAP251, KDM7A, PSME4, COL28A1, TRA2A, POLR3G, DNAJA1, PABIR2, PCDH19, TMED8, EXOC5, SHOC2, KAT2B, CEP350, IMPG2, NAA30, DNAI7, MAST1, TRAPPC6B, IL18, RSF1, SPON1, SRPK2, ESCO1, CCDC88A, SEPTIN7, TRPV1, TMX4, AZI2, LEPR, MAP4K5, CDHR1, H1-3, ZIK1, CREBRF, ZBTB37, KLHL7, MTIF2, DNAI4, ITGAV, PRKCG, MX2, PIEZO2, NEIL3, CCDC171, ABI3BP, LCP1, BRCC3, MAP3K13, SPATA6, NOD1, SACS, SRSF10, CASK, CHD2, AKAP5, VAMP1, ECM2, RAMAC, GIN1, APPL1, ARMCX3, ACTR2, THOC1, IDH1, DRP2, RBBP8, BTBD7, HDGFL3, FBXO11, SORBS2, CD247, ZRANB2, AFTPH, PAQR8, STARD4, MAN1A2, SESN3, DNM1L, LY96, TCEAL1, CCNT2, ATOSA, AXDND1, FYTTD1, ATP11B, SERPINC1, ZC3H11A, TAX1BP1, NCOR1, FRA10AC1, HDAC2, GPC6, MBD5, RIGI, NPR3, TCP11X2, NOP58, SEMA6D, PFKFB2, BOD1L1, HIF1A, XRCC4, RYBP, UBE3A, RHO, NMI, CPAP, CDH17, TSC22D2, PUM2, PICALM, CEPT1, ULK2, CP, DNAJC13, TOP2B, STXBP3, PRKG2, ATAD2B, KIF20B, DGKA, MBNL2, KDM5A, LGALS4, AIF1, RNF207, ACSS2, SAMD8, LMOD1, CERS6, MPHOSPH8, EIF4A2, SEMA3C, SEC24A, SPPL2A, MSI2, LNPK, HSPA4L, TCEAL9, INHA, MTF2, GBP6, TSPAN2, MT-ND2, THSD4, MTERF2, TTK, DYNLT3, SCN2A, GK5, PRSS27, LRIF1, SERPINI1, LEKR1, GRK4, FRK, TLR7, RICTOR, CCDC18, CNOT6, DPM1, UBA3, RPS6KB1, PIM2, YTHDC1, RPGR, ORC4, RAB8B, TMEM255A, PGAP1, TMEM87B, GPR162, ZFHX3, DYNC2H1, VEPH1, RNASEL, FAM13C, NCOA2, ANGPT1, FER, TRPM7, CLOCK, MTUS1, WDR26, HSPA13, KBTBD8, STRN, SNAP23, AFAP1L2, PAK3, SCYL2, PURB, LPP, SLC3A1, GNAL, RGS5, PPP1CB, RBM5, KLHL15, SPTBN1, USP33, TUT4, H2BC4, ZGRF1, KATNBL1, LPCAT2, ZFP57, H1-4, GMFB, CAPN6, ARHGAP18, WFIKKN2, TMEM126B, SYNC, CENPE, CHM, CLN3, LIFR, CENPQ, CAPNS2, WWP1, CETN3, PURA, PAPPA, VPS41, RECK, PIWIL2, CAV2, ZDHHC21, AFAP1L1, TMEM236, KLHL28, OSTN, SLC39A10, PDP1, ARL13B, ARMCX5, CENPC, ZC3H15, RINL, TDRKH, PLA2G4C, EIF2S2, CCDC30, DDX60, SEC23A, TASOR, GTF2A1, TNFAIP8, SIKE1, ELOVL6, SMC4, TBC1D12, ABI1, NMRK1, CLDN19, LRRC58, SOS2, INTS6, TOPORS, ASPM, DDO, RAPH1, FMR1, GPR88, CAPZA2, VCAN, RC3H2, POU2F1, SLC2A13, EFCAB3, PAXBP1, MBIP, IFTAP, TLK2, NNAT, AMOT, CHMP5, FXYD1, GOLGA1, PWWP2A, RAD9B, RPRD1A, PHYHIPL, SMARCA2, ARHGAP26, PPFIBP2, CCNL1, MAP2, SS18, VPS54, RPF1, UBAP1L, RUFY2, ARHGAP4, CEP290, LRCH1, JRKL, TMEM170B, COG5, THAP2, RP2, PLSCR4, SPRY1, CCDC186, EIF5, TOM1L1, CHIC1, ZSCAN26, DYNC2I1, PTPN2, VCPIP1, TIA1, DNAJC21, GPR63, ADAMTS9, PCMTD2, VMA21, LSMEM1, RANBP2, BAZ1A, GOLPH3L, SLK, CUL1, TMEM123, MYL9, TCEAL8, MT-ND6, TAF1A, PUS3, TRIM33, USP45, TFPI, FMOD, THSD1, MEGF9, MTMR7, YIPF6, PIGN, NEK1, GHR, CCL5, NOX4, ACBD3, SMC2, LRRC4C, TOP1, GNL3, PSMC6, TNRC6A, ABCG4, MAP3K15, ABRACL, ZFC3H1, PLEKHA1, OLR1, CARNMT1, ZFYVE16, NRIP1, MYLK, CSGALNACT1, BRCA2, CD274, SEC63, IDS, ULK3, NEDD1, CACNA2D1, PDCD4, OGT, RIOK2, NBN, ATXN7, FMN1, NXT2, THSD7A, TM9SF3, FGF17, PPFIBP1, PPP4R3A, WNK3, LRRIQ3, TLR3, CFAP43, TCF4, GBP7, ARHGAP12, YES1, MYEF2, SMIM10L1, CCDC73, TTBK2, ATXN1, ITGA1, ARNT2, PTPN12, STEAP2, RASA2, SRP19, TANC2, LSS, DHX36, DMXL1, SYNE1, TMEM67, NEB, WDR43, MTX3, RFX3, CREB5, LGALSL, TRIQK, FANCB, TIMM21, METTL4, ADAMTS6, ERCC6L2, AP5M1, IFIT3, TGS1, XIAP, RGS8, RBM34, SETBP1, CLCN1, RELCH, PDS5A, RBMS3, PLEK, AVL9, FPGT, CHADL, SPOCD1, TLCD3B, PPIP5K2, PPWD1, ZUP1, ZBED6, ZC3H14, ZFAND6, FAM151B, VBP1, TBC1D19, IMPACT, TTLL7, MLH3, ANXA1, TET1, PARP14, PPP2R3C, FANCM, RARS2, ABI2, TRAPPC2, TMED5, SYNE4, NOL8, APOOL, PANK1, AKNAD1, SYDE2, MRPL42, PNPT1, SMG1, HECA, IQANK1, ARHGAP31, TCEA1, USP1, GABRB1, PKD2L2, NAA15, PHF20L1, ANKRD16, CCDC138, STXBP4, LOX, SNX10, ATAD1, CCDC50, GBP3, SERINC1, CSNK1G3, PLAU, GGNBP2, BLZF1, ALPK1, XPO1, ZBTB38, STXBP5, SC5D, PCDHGA12, EML5, TNKS2, RORA, ZBTB10, MPV17L, PPP4R2, NR1D2, ZKSCAN7, PPP2R3A, OCRL, ROCK2, ADAMTS5, DYRK2, CLK4, RNF170, ITGA11, FAM111A, ARRDC3, COLEC12, MOSMO, TRDMT1, MIA3, SLC25A40, SELENOP, SDCCAG8, SMARCAD1, TBK1, RBMS1, JAK2, CDC14A, LUC7L2, YY2, XPO4, POLK, CCAR1, CEP57, C1D, SYNJ2BP, RNF146, SNAPC5, GDPD3, TBCE, LDHD, BRIP1, ARGLU1, NPAT, CDO1, SPAG9, DCAF6, HLTF, CKLF, HSD11B1, DZIP3, TMX3, PIK3CA, CYP11B1, CYLD, UBR1, NUP210L, CCL28, ZKSCAN1, YPEL4, PLCB4, NPC1L1, USP47, FGF7, DCUN1D1, ADD2, SAMD4A, RHOBTB3, MARCHF7, SP3, SCN7A, ZRANB1, QSER1, SSB, PPM1K, MICU3, ARID4A, TG, CERT1, ACBD5, PTS, GABBR1, SLMAP, JAG1, NCAPG, HACE1, SCOC, KMT2A, ZSWIM6, COL11A1, WT1, EFCAB8, DOCK11, PSD4, TMX1, MBLAC2, RBM26, NCK1, CPEB4, METTL14, GIGYF2, ESYT2, PDCD10, TENT5A, PTN, ARFGEF1, ZBTB33, BMPR1A, TYW5, TLR1, SORBS1, E2F5, BMI1, BIRC2, ATP13A3, SOS1, USP25, ABHD18, UBN2, SUCLA2, BTBD8, GK, CCDC17, TNFRSF14, ABHD17B, CNOT7, PI15, KTN1, KRCC1, SPACA6, YPEL2, RPS6KA3, TIPARP, LARP4B, LPL, MT-ND4L, CHD1, CENPF, TMEM68, MACF1, TMEM184C, LZTFL1, SPARCL1, SH2D5, FAR1, MLLT3, ATP7A, VGLL3, ATP1B2, SORCS1, KRR1, NEMF, TDRD3, SNX16, MTMR1, CCNC, NCKAP1, GNPDA2, VPS13A, MITD1, KMT5B, IFT80, SYNE2, SP4, CNEP1R1, WBP4, ANK2, WDR44, EIF2A, PDIK1L, SGCD, FGFR1OP2, ACOT11, RNF138, BRAF, HOXD3, MMGT1, LARP4, LRRC27, CALCRL, BUB1, ASPA, PPL, RMND5A, PRPF38B, TBC1D8B, PPP4R3B, SENP7, LCA5L, TNFSF13B, CSPP1, CAPN7, SPOPL, PALS1, RAB5A, SLC35G2, LIN9, SNED1, AP4E1, FAM135B, PPP1R12A, ARL5B, GNAQ, SREK1, AKAP13, ADAMTS1, ZNF148, PNLDC1, ZMAT1, RBM6, BDP1, PLS3, PNMA1, MBD4, CLVS1, RNF141, SPTY2D1, UGT1A1, ERICH3, ASPN, NUDCD1, PPEF1, SMCHD1, EDN1, JADE1, CFLAR, CCDC112, ARID4B, CCDC62, LACTB2, AP1S2, MSANTD1, ARL15, ZBTB41, N4BP2L2, TNMD, LRRC17, ZCCHC18, SARNP, RBM25, XKRX, TMEM245, TMEM167A, CHEK1, ASH1L, CCDC90B, MAP1B, HTR2A, RAB39B, OSGIN2, NUDT12, ITGBL1, BRWD1, CCNG1, ETFRF1, RAB2B, PGBD1, XAF1, STARD9, GNAI3, ZC3H6, CDKL5, SEPTIN2, SLC38A9, GNG12, DEK, ANKRD61, EVI5, FLRT2, DIPK2A, LRP6, GKAP1, RAB30, DNAJC3, DNAAF3, EMC2, LANCL3, MTSS1, PWWP3B, CREM, FNDC3A, BTBD6, SAXO4, UBE2G1, MOB4, COL2A1, DMTF1, ACADSB, CASP4, SLU7, GPR17, BLM, HTATSF1, THBS1, CERCAM, MASP2, AHNAK, MID2, ZFP14, RTL5, VAMP2, SAMD5, MAN2A1, CARF, SELENOT, RGS11, CASP12, GOLGB1, ASXL2, TRAPPC8, DIAPH2, MUC2, PLK4, PTBP2, CEP70, UPF2, CDC14B, TXNDC16, TRIM43B, SCML4, CSGALNACT2, CPM, ADHFE1, DNAJB4, ZEB2, CCDC15, EML6, ZC4H2, PLA2G4B, SECISBP2L, MAGT1, SNRNP48, MSANTD4, BDNF, LYSMD3, STX11, TINCR, HERC6, CDKN2AIP, MIER3, MTCP1, KIF21A, ZFP62, CCDC122, HOMER1, KCTD4, PDZK1IP1, PAPPA2, TULP4, PCF11, RSBN1L, ZMYM2, TRMT11, ERBIN, PDE3B, FERMT2, ADGRG6, EBF1, EIF5B, PKIA, ELMOD2, ZFPM2, GNG2, SCFD1, R3HCC1L, TRMU, MBTPS2, RAB27B, ZMYM5, SLC12A6, ARHGAP29, PCNP, LRRK2, SUZ12, PYROXD2, NGLY1, OSBPL9, IWS1, APOD, ZCCHC7, DENND10, LGR4, SCAPER, AGBL2, EAF2, PCDHB11, FBXO32, NPFF, ATRX, ATM, AKAP12, LATS1, KLHL11, ZNF292, PANK3, SMC1A, ST6GALNAC2, ARID3B, ZBTB11, INTS6L, STX1B, GPRASP1, EIF3A, EMSY, ENPP2, RAD17, NECTIN3, SEC31B, ZKSCAN8, ZKSCAN2, STK17B, TGFBR3L, PAN3, HYLS1, FKBP3, ETFBKMT, L1CAM, NIN, GUF1, DACT1, XRN1, UQCRB, KLHL24, SLC25A32, CCPG1, KLF9, MOSPD2, SENP8, KDM1B, COL5A3, PIK3C2A, TRNT1, CAPRIN2, UGP2, ISM1, COL5A2, DOP1A, CLCN6, LCA5, STAG1, CREBZF, COX20, FKBP14, HSP90AA1, DHX9, ZBTB18, APLNR, RNF13, AJM1, CD160, EOGT, RLIM, KANSL1L, GPR173, TMEM132B, HNRNPR, SANBR, ZNF431, CCDC66, CALD1, ZHX1, ZNF260, GNG3, PRIMPOL, MYCBP2, TUG1, INO80D, WNT10B, SUCO, NEGR1, CMC4, SMC6, ODR4, CWF19L2, MYLK3, CLASP2, GRIN3A, ACVR2A, YME1L1, HNRNPH1, MYO6, VAV3, CDC37L1, ARHGEF9, PRKD3, UVSSA, SKA2, GPC3, RBM27, CYP27B1, ABCB11, ARHGAP5, TRPM3, PARG, PRRC2C, WAC, MEX3C, TRIM24, MTREX, RIF1, SEC62, ATXN3, HAS1, RMDN1, GPR135, TAOK1, TMEM263, UBR3, DENND1B, PIK3R1, WSB1, BMPR2, TRIP11, SUSD2, SERINC4, SMIM15, B3GAT2, ZFAND5, UBD, INSIG1, AFF4, ERAP1, SSR3, TRIM17, PGGT1B, CCSER2, OAS2, FILIP1L, SLC15A2, PMS1, HELZ2, KLHDC8B, ECHDC1, RBBP9, WFDC12, MT-ND4, BBOF1, RGS2, PREX2, TMEM72, POSTN, AKAP6, MED14, RO60, TMTC3, KCNAB1, NAT2, TTN, RPF2, ARSJ, USP9X, STAT2, SAMTOR, PAPOLB, RCOR3, LRRCC1, BBS5, PTK2B, TRPV3, UBA6, PKD2, ALG10B, TRIM23, VEGFD, MT-ND5, SH3GLB1, KIF15, G2E3, PUS10, H2BC6, PHLDB2, NXF3, VPS13C, UGGT2, CCL20, B2M, MSS51, CEP55, MARCKS, ALCAM, MSMO1, LUC7L3, MIA2, PIK3R3, ZBTB1, JAM2, COL9A3, GLMN, ROCK1, ABCA4, ZMYM4, CHD9, QKI, MDM4, POLA1, NPAS4, WDR72, HAUS3, GPRIN3, ITCH, ARL14EP, SULT1A1, SLX4IP, NPM1, AMN1, HDC, PCDHA3, NAA50, TMEM161B, ALKBH8, CFAP36, ERO1A, MBNL1, SDCBP, CCDC82, GEN1, RNF213, CHMP1B, YTHDC2, KDM4C, FAM169A, COPS2, TTC3, HAUS6, NBEA, DENND4C, NRCAM, ZFR2, DCAF17, ULBP1, GXYLT1, EFHC1, LYST, PLAA, PRKAB2, BIRC6, DNAJB9, MEDAG, EYA1, HERC3, TERF1, TTC33, PDCL, SLC7A3, TRIP4, SP140, TBR1, UBXN2A, RLF, IKBIP, MATR3, RADX, ABCA1, CHORDC1, OSMR, MIGA1, MTO1, UNC13B, NAMPT, ZEB1, HMGN5, ADAM10, MECOM, AHCTF1, ANKHD1, STYX, EFR3A, YTHDF3, CCDC174, OFD1, MFSD2B, AGBL3, HECTD1, ZZZ3, FAM135A, COL6A5, NCALD, BRWD3, ESF1, MED13, DNHD1, PDE7A, ZFP2, SLC66A3, DDX50, SGTB, IGIP, PIKFYVE, TBC1D32, PNN, GULP1, S100A7A, SAXO2, TRMT13, MR1, VPS4B, PPP3CA, GCFC2, MEGF11, CBX3, FAM161A, TAF7, FBXL22, HYCC2, RIDA, CDC27, ZC3H12C, UNC13C, CFAP210, DDX46, CNTLN, PRDM9, TLK1, GALNT7, CLK1, IP6K3, CPNE3, AKAP11, DHX58, MIOS, SLC5A3, GBGT1, GPBP1, OASL, GBP4, PHF19, REV3L, DOCK4, PNISR, PELI1, INPP1, NKIRAS1, TNR, JMJD1C, ANKRD17, IRS1, PEX3, UTRN, CASD1, LNPEP, RDX, SPAG1, ATAD2, GPR75, TARDBP, SEMA4G, NADK2, GLIS3, EPC2, RPE, ROR1, ELAVL2, KCNN3, TXLNG, CAMK4, NRBP2, SOWAHC, ZBTB26, CACYBP, RBM7, VCL, BTAF1, SYNPO2, MERTK, TEKT2, SVIL, NPM2, FKTN, CETN2, TAFA2, TATDN1, AOC3, F8, HERC1, PSD3, LDB3, IKZF2, LPAR4, HNRNPH2, MRGPRF, DPT, LIMS2, TTLL3, UTP14C, FYCO1, FGF2, OVGP1, BCLAF3, CIP2A, PCM1, MEIS2, XPA, NR6A1, PSIP1, NPY1R, RALGAPA1, KIDINS220, FHL2, XPR1, RASGRF2, MIS18BP1, GNRH1, CHPT1, ECSCR, ACAP2, PRUNE2, OMD, GDPD2, PCDHGC5, KLF8, INHBA, IFIT2, CHML, PPP6R3, EPS15, ZNF445, F3, CHD6, KIF5B, GXYLT2, TM6SF1, CNGA2, TNNI3, MINDY2, RIC1, MAGI2, KIF18A, OGN, DYNLT2B, ABLIM2, FXR1, VPS50, MPHOSPH10, HSPA12A, IL1RN, POLR3F, CASP1, IRAG1, ARSK, NR4A2, TAF13, CDKN1B, DCHS2, EIF5A2, VEGFC, CLMP, APOL6, STRN3, ORC3, SKIC3, BBX, GLS, NSDHL, ARMCX1, TPMT, SLC4A4, MASTL, NBEAL1, SLC35A3, FMNL2, CNTRL, ATP2B1, SFRP2, DIPK1A, PIBF1, ZBTB6, KCTD9, NUCB2, NRG4, ANKRD26, CFAP69, EEA1, MFAP3L, USP18, CNOT2, GLCCI1, MSL2, RC3H1, DENND4A, CCDC141, SETD2, CTDSPL2, LETM2, ZMYM6, RB1, DRC8, WASHC4, KCNRG, SOCS2, CEP162, TBX15, NAPB, MAP4K3, STAM, ARHGAP42, COMP, PRPF40A, SH3BGRL, OXR1, NFAT5, KDM6A, CDC73, CMPK2, PDZD8, PLEKHA4, SLC16A4, TTYH1, NSUN3, BAZ2B, FAS, TFRC, TUT7, PLEKHS1, NAB1, PROB1, FNDC1, SHCBP1, HAS2, NAALAD2, ALDH6A1, CD46, MEGF6, CAVIN2, CEP170, TMOD3, CD80, POLR1F, TAB2, NEK7, SLC26A2, AMT, GORAB, GREM1, CEP192, DCLRE1C, GAS2, NCAM1, DGKI, MPDZ, IFT88, LCOR, MEIOB, FXYD3, PPEF2, MAP9, RAB36, FAM184B, FCHO2, TNFRSF18, PAPOLG, TLR6, ANG, PRR14L, NDC80, ADAM33, CWC27, CEP295, TGFBR1, GFRA1, TM6SF2, USP32, OLA1, ATP6V1G2, ANKRD35, MX1, LRRC55, CFP, NSD1, NR2F2, PIAS1, MPP7, HNRNPA3, PCDHGA2, ABCD2, MALT1, NAA16, SLC5A5, SETX, ZCCHC9, ALG6, HIPK3, MKLN1, INTU, AGPS, UBE2B, KIF16B, GADD45A, GOLIM4, NFE2L3, MFSD8, GPHA2, PLP1, NOTCH3, PRKCA, PBRM1, IL6, NSRP1, STX17, RAB9A, RBBP6, SCLT1, TAF1D, PHEX, LMBRD2, KRT15, PPP1R3C, RAD50, OSBPL8, SLC17A9, HTRA4, ETNK1, CPXM1, ARL5A, CSDE1, EHBP1, FAM180A, ELF1, DMAC2L, GPATCH11, LIPG, PRKX, EPHA4, USP16, CEP112, RAB40B, PRPS2, ITSN2, KMT2E, CCP110, DNAJC28, UBE2W, NMD3, REP15, PCDHB10, DDX3X, TLE2, STARD6, IPO7, EIF3E, TCF12, WAPL, CEP85L, MYO9A, ARIH1, GOPC, CAAP1, ZFAND1, UBE2V2, KLHL33, P4HA3, PPM1E, SAMD9L, REL, ZNF318, ABCB7, HGF, TRIM13, CYP39A1, TANK, SLC7A7, DST, RASA1, RWDD3, KRAS, SBNO1, TJP1, PDLIM5, COL4A4, KIF11, SASS6, SMARCA1, FAM76B, SERAC1, PCMTD1, MTERF3, TRMT10C, CBLN3, NAE1, GLT8D1, RNGTT, SLC12A5, CEP95, TBXA2R, ANKIB1, AKAP9, ATAD5, MT-ATP6, DPY19L4, TMF1, SPATA1, PROKR1, KLF12, FAM8A1, NTRK3, HECTD2, THOC2, DDX5, EID3, TNRC6B, SP100, TMEM106B, SHPRH, DCP2, GARIN1A, MAPK8, ABCA9, PNRC2, SFMBT2, SNX13, WDR47, GPR35, CYBRD1, CAMSAP2, TPPP3, HID1, PNPLA8, PCDH18, SACM1L, NKAPD1, ZSCAN30, CASP8AP2, ETAA1, MAML2, MRPL50, ALMS1, RSBN1, PGM2L1, FOSB, ZBTB16, SF3B1, CRIM1, TRIM69, BZW1, BBS7, RBM39, GRK1, EGF, CTSO, NUFIP2, ESCO2, RSAD2, CPED1, SMC3, ATG4A, SRRM2, MFAP4, RNF32, LIG4, ODF2L, SPMIP7, DZIP1, LNX1, NCAPG2, HPS3, SYNCRIP, ABHD3, YAE1, NHSL2, PLEKHN1, MPEG1, GANC, FBXO48, HSD17B7, PERM1, B3GNT6, SMIM40, UBXN2B, IFIT1, ZXDB, FNBP1L, TAF1, LPGAT1, GTF3C3, NPHP3, EFCAB7, KIN, SNX14, ARID2, STX16, CDH11, CUL5, HPF1, HDX, MYNN, PLOD2, XKR6, KIF3A, ACSL3, DNM3, CCDC47, RMDN2, PDE1C, JARID2, APC, EEIG2, HVCN1, CPEB2, CDKL2, LPAR6, TRIM2, ABCA5, KNL1, EIF2AK2, SLTM, GGPS1, DRAM2, FST, NHSL1, UBXN7, ZSCAN18, SLC4A7, LIMS1, SERPINB8, AGO3, SMC5, TBC1D15, ZFP37, MTMR6, ADAM9, LIN28B, LAMP2, CATSPERD, CEACAM1, WRN, ARMCX4, STAG2, FNDC3B, MKI67, KAT6B, TOGARAM1, CUL4B, PEX13, SPIB, PJA2, TBL1XR1, REXO2, MIB1, ADAM22, CEP83, SCAF11, SLC30A4, SMOC2, ARHGAP20, PPIG, SREK1IP1, FBXO30, UFL1

Column: PTR-40-6154-s001.xlsx-Sheet1-Unnamed_4
Genes (1330): RPS19BP1, MARK1, ITPRIP, UQCC2, CYC1, TIMM50, GSTO2, MAPKAPK2, TIMM23, TSR3, MMP10, VPS16, SMIM7, CLPP, AHSA1, GDNF, NPHS1, MRPL14, MRTO4, TEDC2, PROCR, GTPBP3, M1AP, ESD, MED18, COX5A, PTPN22, GNGT2, TRMT6, CLN8, CCNE1, ALOXE3, PSMD3, RPL34, POLR1A, SLC48A1, SMYD3, SYT17, RAN, LIPT2, ABCC4, PHF5A, SORCS2, GSTM1, GJB4, PSMB4, DHRS7B, SNRPB, IMP3, FMC1, CYP1A1, BRI3, CTSW, TRAIP, EFTUD2, SPOUT1, PET100, SPAG4, RCE1, METTL13, MDH2, TBCD, RPS19, TNFRSF21, ITPRIPL2, ETV5, NANS, CRY1, NOP56, NDUFC1, NSL1, NCBP1, ANGPTL6, NPM3, DNAJC9, CD320, POLR3E, H2AC8, SAA1, SLCO4A1, SSNA1, RPLP2, DUSP2, PARL, PPP1R14B, P2RY2, LRP4, HMCES, ID2, TYMS, CNPY2, ICA1, NOTCH4, PSMD7, PSCA, FEN1, GSTA4, HOMER3, PPM1G, AMFR, POP7, TUBA4A, CD93, ENTPD6, DGAT2, GRPEL1, SYN2, GGCT, NDUFB1, MYBBP1A, SNRPD2, DRC9, SLC10A3, TNS4, GPATCH3, ARMC6, SPR, SMIM12, EPHA2, CLPB, TOMM40L, HTRA1, BPGM, SNF8, TXNRD3, HSPB8, CDC34, SRM, ATP6V0B, ERH, AARSD1, ADI1, GFER, PTPRN, TMEM120A, GPN2, MICOS10, ARPC5L, SLC15A3, ORAI2, HSD17B10, TOMM20, NDUFAF6, ETV4, TMEM179, DUSP3, LSM4, GSTA3, DCTD, ETHE1, TNNT2, MPV17L2, SEC61G, TMEM132A, MYBL2, DDX39A, GPN1, SLC11A1, MCM6, SH3TC1, SF3B5, ANGPTL2, RPS14, FLCN, SLC20A2, DDX54, GPAT4, FOSL1, MICU1, POR, GPC1, MUS81, NEDD8, NR2C2AP, SLC22A23, LCN2, TSEN34, ZXDA, MYRFL, RECQL4, RHOD, FKBP5, KRT14, CLNS1A, RPS29, TUT1, SNRNP40, SBSN, SNRNP35, POLR2J, MIGA2, RRP12, DET1, SLCO2A1, ADPRS, TALDO1, AATF, SEC13, GLUL, PRPF31, SLC39A7, TBC1D2, DRAP1, BLVRB, NDUFS7, RFC2, EIF2B5, TOMM7, SLC16A13, ATP5PD, ZFAND2A, ALDH2, E2F2, KLK6, WDR4, ADA, ARHGEF10L, SETD6, SYT7, NHP2, ATG101, ABHD1, FTL, PMF1, POLR3H, DPM3, AGRP, CDCP1, SERP2, MANBAL, TARBP2, COPS9, TBCB, WDR74, DNAJC12, NDUFA9, NUDT14, NOP16, HDHD3, FBL, MRM3, CSF1R, SMIM3, TIMM13, RASL11A, MOCOS, PPP1R8, CRLF1, CAD, RPLP1, FGFBP1, NDUFA8, EXOG, KRT8, TMED9, DNMT3L, ADORA2B, CCR1, NUDT8, SRXN1, CBR1, CHCHD1, DPEP1, WDR46, SLPI, GFI1B, SLC52A2, NAAA, GEMIN5, KRT76, MOGS, PPIE, IL36G, DDX41, LARS2, LIF, POLD1, SUMF2, SLC19A1, PKP3, SHANK2, TMEM202, TWIST2, SOAT2, TMEM37, ASGR1, SWSAP1, RUVBL1, MMP3, AUNIP, SLC16A11, PHB1, RDM1, SCRN2, TXNL4A, COPRS, RRS1, TFPT, CCDC107, ZNF394, MMP24, XDH, NDUFV1, ARHGAP45, PGAM5, RAP1GAP, CHPF2, TSSC4, BUD23, IBA57, SEC61B, NOC2L, CMC2, TMEM238, GPAA1, RCL1, YRDC, CHCHD4, CIAPIN1, PEX11A, INTS11, IL12RB1, ANGPTL4, IER3, USP5, ANKMY1, MSMP, NDUFB2, MAP2K2, SLC16A5, CGREF1, STC1, SRPRB, CD300A, EPHX2, CDC6, IL4I1, PDCD11, SPTBN4, AAR2, TPGS1, LMNB2, UQCC5, SSTR5, ALAD, DUT, NXPH4, CFAP77, SDF2L1, NAT9, RIOX1, INSYN1, BORCS5, IER5, ENTPD5, ARV1, PPA1, RFC5, RPL18, RRM2, ODC1, RPA2, CTH, EEF1A2, INTS5, PSMB3, CNPY3, OBSCN, SGF29, TOE1, WIPI2, BOP1, RNASEH2A, U2AF1, TSPAN5, RFC4, TOR1A, PSMG3, ZNRD2, GCLM, MPI, EIF3G, MRPL2, SLC16A10, RTN2, ID1, GRHL2, NOLC1, UFSP1, CCNO, TYMP, HGSNAT, BCL2L15, SUCLG1, GLA, UPP1, COQ7, LEF1, RPN1, MRPS7, ATOX1, NDUFB8, SMDT1, TUBG1, PLB1, RNF157, MRPL34, GNB1L, HPDL, ASF1B, LGR6, AOC1, DRG2, MYO16, SNRNP25, COMMD5, AVPI1, CENPS, IFRD2, RNASEH2C, SLC25A39, PSMD4, MRPL53, EEFSEC, NRM, TRMO, NUDT6, POLR2I, CD68, PDLIM1, GRWD1, SLC39A4, DCAF15, ACADVL, SAYSD1, MRPL28, GTF2H5, CDH24, ABHD6, STC2, METTL22, SIVA1, EIF1, CD63, RPS7, POC1A, ZNHIT2, DUS2, UQCR10, DPH3, KRTCAP2, EEF1D, RHEBL1, NOL6, L3MBTL2, SPRR2B, ASPSCR1, GTF3C5, PUS1, UBE3D, HASPIN, PPCS, CDCA7, GDF15, GAREM2, PYCR2, TIGD3, FRAT2, SORD, ETFB, NUBP2, PADI2, POLR2E, IRS2, RPL7L1, CCT3, PSMC4, ITGB2, PSMD5, FOXF2, ABT1, UXT, MCRS1, COA7, MTFP1, SLC25A5, RAPGEF5, NXT1, MRPL10, CD300LB, NDUFAF8, BOLA3, LSM3, DHODH, KHK, KLF5, MRPS18B, ATP1A1, YJEFN3, SYN1, MREG, CSRNP2, SLC25A26, ARHGAP22, NTMT1, XRCC6, PRPF4, ZPR1, MEF2B, ALKBH2, SMG5, TYW1, MMD, SLC19A2, GAA, FCSK, PPIH, SERPINE1, GSTA2, NGEF, GPAT3, PPDPF, PARS2, FBXL15, TMEM158, PRDX1, LAMTOR4, ABHD11, ZMYND19, NDUFS6, GSS, ATP5ME, GPANK1, NME2, COA3, DHPS, FEM1A, H2BC12, FASTKD4, HINT1, ACAA2, SMOX, SYN3, MED8, SNTA1, GPS1, PSMB6, RPS8, ANAPC7, MRPL46, TRUB2, SLC5A6, KCNN4, STOML2, AIMP2, FGF21, PDXP, TRIM27, GDAP1L1, VARS1, BDKRB1, TMEM203, MRPS24, EIF3I, MCTS2, MCM10, ATP23, CKS1B, GET4, DNAJA3, ARL6IP4, YARS1, OGG1, PDE1B, RRP9, RPL22L1, HMBS, GADD45GIP1, CYTH4, PLPP2, HIRA, SLC35H1, UBC, RBBP4, SLC3A2, PRDX6, GRK6, PCOLCE2, GALK2, DNPH1, NUP85, CCDC124, DDX56, DDRGK1, IL4R, GIPC2, COA8, PEBP1, ATP1A3, RDH13, NKAIN1, RND1, RTN4IP1, GSDME, HYOU1, ATP5MC3, TEDC1, PPAN, SLC43A2, SLC61A1, KCNAB2, GADL1, ORC1, THAP7, CHPF, ALG1, ABCB6, NMRAL1, SBK1, TSKU, NUP62, PSMC2, INPP5D, CSRNP1, CYP26B1, SNRPA1, GCH1, TOMM5, ID3, PFDN6, SEMA3G, DPP7, UBE2T, MAB21L3, CD14, GABARAPL1, WRAP73, NOL10, PRDX5, BCAT1, GUK1, SLC66A1, SLC35F1, PARK7, DHRS13, DNAAF2, SLC39A11, CLPTM1L, WDR55, EMB, RPS6KL1, HSPE1, COX19, PDIA6, DIPK1B, MAD2L2, MAP2K3, GSTO1, MMP8, NOL9, UAP1L1, AWAT2, DHX37, NAGPA, XKR5, EXTL3, PARVB, ALDH3A1, ELP6, SPC24, AHCY, CHD1L, ITGB7, HSPA14, PSMA5, ENDOG, TLCD2, LSM1, RIPK3, GNMT, TACO1, HMGA1, RAD54L, AMIGO1, MYDGF, DPH1, PLET1, DCTPP1, TCF23, MFSD2A, MYL6B, TRMT61B, AK2, PEX16, RENBP, DYNLL2, SLC6A9, HAUS8, DOHH, H3C10, EXOSC2, LETM1, BBLN, THG1L, NR1I3, MCM2, RAB20, BCAR3, BIN1, PSMG1, TMEM121, MRPS23, UCK1, MRPL45, MRI1, HAUS4, SOD1, HSPBP1, EIF3B, CCT7, FHDC1, GALNT11, SDC4, SDHD, GEMIN4, MRPL57, HNRNPAB, MRPL43, DNAAF5, EEF1AKMT4, BAG1, KRT86, PEPD, RPL37A, SHMT2, ABHD12, USP50, PDE2A, UNG, ARHGAP44, EIF4EBP1, RANGRF, TMEM79, CLBA1, MSANTD3, WDR73, CCDC22, PDF, MRPL44, ZSWIM7, ZC3HC1, GART, LRRC8D, PSMB5, TRMT61A, DNA2, POLR2H, ATF6B, BOLA2, VNN1, CBR3, CCDC85B, TOR2A, STUB1, POLR2F, PDCD2, RCC1L, THOC5, ADGRA3, PRTG, NFATC2IP, HTATIP2, SURF6, SMCO4, POMP, PSMB7, TDP1, NDUFA7, PTGS1, NME1, MRPS6, DUSP28, INSL6, ANKRD9, RPS27L, COX14, NECTIN2, RPS16, MRPL12, FAM174C, TSFM, PXMP2, GPR137B, UBAC2, RPL36, COX7A2L, MRPS26, ALG3, SART3, TYRO3, PSPH, CDC45, POLR1D, MRPS11, SAMM50, RPUSD3, VMA12, NUDT19, MRPS18A, GLRX5, TNFRSF12A, GALNS, GCSH, LAYN, SLC25A33, ACSBG1, CRELD2, APRT, AQP5, SMIM26, EVA1C, MRPS14, KTI12, WDR93, ABI3, OGDHL, GDPD1, POLR1C, SRSF9, C1QBP, NDUFA2, TRIB3, RPS11, BATF3, NLRP3, LONP1, NUDT1, COMTD1, CFAP74, TAF6L, MUL1, TCF19, ATP6V1F, PSMD13, GAR1, NQO1, UBA52, ATP6V0E2, NUBP1, PLIN4, POLR1E, TAF10, SLC40A1, CHID1, WDR18, PSMG4, CMSS1, NOB1, RPL19, H4C8, LTBP1, FXN, BDKRB2, NT5DC2, JAGN1, MED27, EPS8L2, HMGCS2, ATF3, ALS2CL, NDUFC2, RBM19, THEM6, DUSP12, KLK9, LIG1, POP5, NUP93, RRP36, SUMO3, WDR5, BOD1, POLR1B, HTRA2, RAB37, SAE1, GCN1, DERPC, DDX31, EARS2, CFAP298, NDUFS3, BRICD5, PIN1, FGFR3, MRM2, LCMT2, ATP8B3, ANKRD66, GREB1, ST6GALNAC4, NOMO1, TIMELESS, ENKD1, GDE1, TONSL, EXOSC4, PYCR3, EXO1, DEPDC7, NECTIN4, EEF1B2, TWNK, EIF6, RCC1, COMMD1, HP, PRKAR1B, TIGIT, PNKP, CCDC86, TMEM154, SLC20A1, APEX1, CELA1, SDHB, MRPL41, KLHL21, HSPBAP1, TMEM101, NUDC, TMEM185B, RGS10, NDUFB9, SLC1A2, UCP2, DPH2, PLIN2, SLC15A4, MRPL20, AEN, RFLNB, RPS13, MCM7, CEP78, HEY1, GGA2, SCARB1, PTPMT1, NOC4L, VGF, TAFA5, PFAS, EPN3, PTRH1, NUDT15, MRPS16, DNMT1, CCDC51, PLA2G12A, RAB34, OTOG, CLPTM1, SLC4A8, ALKBH7, B4GALNT3, TOMM40, ADRM1, CDA, CYP2U1, RHOBTB2, HOOK2, LRWD1, RPL9, GPX4, ADPRH, FAM221B, POLR2L, GTF2F2, TNFRSF4, PIR, HMCN2, KLK10, DTYMK, TMEM109, OLFM1, N4BP3, SOD2, CHTF18, RTKN2, SHQ1, KCNJ14, DHRS3, RBM38, DYRK3, TBL3, NOA1, NLE1, FBXO2, NSMCE1, RPL8, TMEM160, BAMBI, SDHAF1, CDT1, ALG5, TXNRD1, GET3, EIF1AD, PSMC5, PAM16, BAX, COQ6, HMOX1, PES1, SGCA, ALPL, MED29, ADH5, UMPS, RANGAP1, PTP4A3, RPL35A, POLA2, H2AJ, PLAUR, SELENOH, DLK2, BOLA1, NOL12, MTHFD1, NDUFB7, TBKBP1, LRRC59, PITHD1, HGH1, TRIP13, CYB5A, EIPR1, CDCA5, FAIM2, OAZ1, DUS1L, NDUFS8, THOP1, RMI2, ABCF2, GUSB, RACK1, FITM2, HYAL2, ACTR5, MIF, NPHP4, RPS20, PPIL1, RPS5, NLRP10, EPB41, PHLDA1, KRT17, CTU1, RETSAT, CTSL, PCYOX1L, SLC35B1, RNF183, RPL39, CLUH, GSTP1, MRPL16, PRR7, IMMP2L, CDK2AP2, CTDP1, S100A3, SERPINB2, ASIC1, UROD, TIMM22, WARS1, CALR3, RPL12, AIP, IGFBP4, JRK, NOP2, TINAGL1, TMEM14C, TRAPPC2L, NRXN2, FAM220A, SF3A2, UQCRC1, SCO2, PLCB2, NEURL3, BLOC1S2, CNGA3, RUVBL2, MED28, TMED1, REEP6, MTG1, SAP30L, MED22, MARS1, GTF2H4, FLYWCH2, SDCBP2, OGDH, CNDP2, MRPL58, AAAS, MFSD1, GINS2, PGD, GSTA5, BYSL, HAUS5, IFITM10, NIP7, SQSTM1, PWP2, NOP9, HAVCR2, CDSN, ELAC2, PHGDH, ADSS1, EIF4A3, EIF5A, UHRF1, HROB, PTGES2, METRN, ORAI1, EXOSC5, STEAP1, CHAF1B, GSR, FKBP11, KRT5, AP2S1, CDPF1, SLC33A2, RPS21, ATP5F1E, ATIC, COQ5, MCM3, MTLN, IL33R, DRG1, PIK3R5, CIB1, TK1, EXOC3L4, NOP10, HFE, FDXR, MRPL51, RAB5IF, MECR, PRKRIP1, POLR2G, DDIT4, PRMT1, MTARC2, MRPL22, SELP, FTH1, DNASE2, UBE2O, TINF2, MRPL17, PRMT7, GRHL1, VPS37B, ALYREF, SLC35E4, GSTA1, PTGES, CTSZ, MCAT, CFAP161, SLX9, ELOVL4, ALAS1, USP39, WFDC3, NUDT22, ABCC1, KLHDC4, PMM1, CADM4, ATAD3A, WFIKKN2, PCTP, SEPHS2, SIL1, ECSIT, SHKBP1, RNF121, PRPF19, ELFN1, MRPS34, RPA1, PANX1, EMC6, EPPK1, CEBPB, RAD51, FNDC10, CISD1, ARHGEF4, ATP5MC1, COMMD2, TXN2, MCM5, DDX49, TPST2, WDR89, PPARG, CCR7, DPCD, DMKN, NECTIN1, PSMC3, AARS2, BRI3BP, OIT3, TCOF1, EME1, TMEM171, PSMA7, GTF3A, GALK1, SQOR, FOXRED1, CHCHD2, CDCA8, CPT1A, BRME1, RAMP3, B3GNT3, KRT16, RPP40, HKDC1, XPO5, NDUFB6, FARSA, E2F1, LTA, NELFE, TAMM41, EVPL, MCRIP2, PHOSPHO1, UQCRQ, GNL1, FKBP4, RTL10, H2AZ1, MRPS28, SAC3D1, SHTN1, LEMD2, MAGOH, DUSP9, TIMMDC1, MRPL52, RFC3, EEF1G, CHAF1A, IL1A, TUFM, OSER1, GCLC, TFAP4, MAD1L1, GOT2, RELT, ASTN2, DUSP4, TOMM22, MAFF, SLC37A2, NME6, DDX28, EIF3D, SHMT1, COA6, SLC35B2, BRF2, QRSL1, ADSL, B3GALT6, RPS3, LSM7, CYFIP2, TIMM10, NR1D1, SERGEF, RPP14, NUDT9, KANSL2, GPRC5A, NME3, PDCD2L, THOC6, NOS2, RPLP0, DEF8, ITPA, TMEM208, DGKZ, WDR25, ZNHIT3, NPLOC4, RPS6KA1, TM4SF1, INO80B, ACTL6A, PSMD2, MAMDC2, CSTL1, NELFCD, SMAD7, TMEM147
